Paper: PMC12459057
Gene lists read by software from the paper's tables and supplementary files (Rummagene). Names were converted to human gene symbols, whatever the organism studied; row order is not kept.

Column: 40035_2025_Article_508.nxml-Table_2-Proteins
Genes (21): AP2B1 CHAT CHRNA7 GAP43 GDI1 GFAP GRM5 NEFL NPTX1 NPTX2 NPTXR NRGN PEBP1 SNAP25 SNCB SNCG STX1B SV2A SYP TUBB3 VSNL1
